Paper: PMC13532645
Source: Rummagene, which extracts columns of genes from supplementary tables. Genes are given as human symbols even where the study used another organism, and not in the table's order.

Column: v1.xml-Table_1-Immunohistochemical_Marker
Genes (6): TNFRSF8, CD2, CD5, CD8A, CD7, CD4
